Paper: PMC10850818
Source: Rummagene, which extracts columns of genes from supplementary tables. Genes are given as human symbols even where the study used another organism, and not in the table's order.

Column: MOL2-18-369-s002.xlsx-Suppl_Table_2-Unnamed_6
Genes (193): CAMK2D, RRAS2, ARHGAP35, DCLK1, TCOF1, CRYBG2, VPS4A, MICAL3, SNTA1, SRSF11, EPS8, HMGN1, BIN1, HDAC1, TACC2, AKT1S1, PPP1R3D, SLC9A7, OPTN, HDGF, RGS12, TRAFD1, ZDHHC5, ESCO1, AHNAK, VPS4B, CCT2, RHBDF1, MXRA7, SYNPO, GPRC5A, DHPS, TNIP1, MYPN, DDX17, RPS6KA1, KANK2, CTTN, ARVCF, SYTL2, LSR, SCRIB, IRX5, BLNK, CTNNA2, KIAA1217, CDK14, SPEG, PDS5A, SRSF7, TOP2B, SCAF1, WASHC2A, SRGAP2, SUN2, ARHGAP10, STARD13, LMO7, ANK3, PHF6, MAP4K4, WRNIP1, PLEKHA6, CNOT12, MPRIP, NHS, DAPK2, NEBL, PKP4, RPL19, STK39, LRRFIP2, PRP4K, DSC2, SET, TMPO, EEF1B2, FAM193A, SNTB2, ITGAX, STMN1, EPB41L1, U2SURP, CELSR1, EIF4G1, CD2AP, TBC1D9B, NCOA6, RABGAP1, PLEKHA5, HNRNPUL2, IRF6, ACIN1, RPS6, LIMA1, SCEL, MBP, ERRFI1, TAF1, KLF13, PPP1R12A, TJP3, CUL4B, ZNF318, SSB, LARP1, AHNAK2, SRRM2, C6orf132, MAP4K5, LASP1, MYH9, PSIP1, MAPK1, PKP2, SOX11, UBAP1, DTNBP1, AAK1, SEPTIN7, PRPF3, FMNL1, EGFR, EIF5B, SH3PXD2A, ARHGEF2, PEA15, UBR4, TNS3, TXNIP, NUCKS1, PML, CDC42EP4, DOCK7, JPH2, TP53BP1, DSG3, CLIC3, CTDSPL, GPSM1, SRGAP3, RRBP1, DDI2, EHBP1, EPB41L2, GOLM1, TGFBR2, MARCKS, ANKZF1, ERBB2, SLC16A2, PHLDB2, CAV1, WASHC2C, PNPLA6, SERF2, EIF4G3, FERMT1, TCEAL5, BAG3, HMGN3, FZD6, ADNP, MED19, CIC, MACC1, EPN3, TJP2, ZYX, GAB1, SRSF1, PHF2, SVIL, SHC1, SRRM1, ATXN1L, PRR15L, PLEKHA4, AFDN, PDCD4, PACSIN3, EPHA2, USP9X, PLEC, PHACTR4, PLCH2, BASP1, PPP1R11, SLC1A5, EIF4ENIF1, ADD3, TRPS1, SAFB2

Column: MOL2-18-369-s002.xlsx-Suppl_Table_7-Supplementary_Table_7_List_of_the_174_FBXW7_synthetic_lethal_genes
Genes (170): NEK2, EIF3E, H2AC12, TRPM7, RBBP4, FECH, EIF4A1, AKR1B15, LYRM4, DDX52, UPF1, TARS1, MAP3K7, DTL, NOP16, RPS20, SSRP1, ATP6V1F, TRA2B, BCL2L2-PABPN1, POLR2G, CDK1, ANAPC4, TONSL, U2AF1, CNOT3, PMF1-BGLAP, GTF2F1, CDC7, GTF2E2, DHX9, RRP12, POLE2, XPO1, SNRNP25, UBE2S, CAND1, TUBG1, DDX42, MRPS16, RFC5, MYO9B, RPAP1, CENPQ, RPE, DDX20, VEZT, CDCA8, RPL27A, ADSS2, UBE2N, THG1L, RPS19, HAUS3, CDT1, NCAPD2, TAF13, MRPS24, PFDN6, LONP1, MNT, EIF4A3, TMEM242, ADAT2, COPA, ATP5PB, NARS2, TFRC, EGFR, TOP2A, IARS2, KRTAP4-11, MRPL30, DDB1, SNU13, PAICS, AHCY, MTG1, EIF2S3, OPA1, LCE2A, FZR1, PSMB2, SKA1, TCP1, NDUFA8, PRPF38B, PMM2, SMG6, CHEK1, WDR7, TGS1, PTPMT1, DDX10, NCBP2, NUP93, TXNL4A, FPGS, USP9X, ANAPC15, HSPD1, DDX23, KDM2A, NOC2L, NVL, YJU2, WARS2, BIRC5, MIS12, SART3, PHF5A, KRTAP5-10, RPP40, NUBP1, KIF11, TSG101, RPAIN, EEF1A1, BRD9, AURKB, MRPS6, EEF2, TOP3A, RAD9A, PRPF19, ATP5F1A, NSUN4, PSMA2, HSPA9, GTF3A, MTBP, WEE1, CIAO3, RPL38, GTF3C5, TSLIG1, ITGB1, UTP11, GTF2E1, MRPL45, LSM2, RRP9, RPF2, PRC1, STRAP, TXNL4B, RPS3, VCP, CENPM, DCPS, RPS24, MAGOH, DAP3, PRPF4, FXN, DDX59, RPL7, GPN1, GATB, ELOC, PSMD3, RPAP2, EIF3A, H2AX, ELP5, POLR2E, PARS2, THOC2, UFD1, GINS4

Column: MOL2-18-369-s002.xlsx-Suppl_Table_9-Supplementary_Table_9_Limma_analysis_from_siRNA_validation_screens_described_in_Figure_3
Genes (1208): CCND2, STK33, PAPSS1, CDKN2D, NEK4, PTK6, DGKB, AFF3, IDH1, KLF6, PFKFB3, TNFRSF17, DDR1, DYRK2, ATF1, WIF1, NFIB, CAMK1G, HSP90AB1, SFPQ, RAD17, COQ8B, NR4A3, CCND1, RDM1, MAGI1, ELF4, RIPK1, AMER1, PHKG1, EPHA8, TYRO3, ALKBH3, SGK3, AK3, MAP2K2, BCL7A, CDKL3, BCL11A, PFKP, RAD23B, RAD50, SYK, LMO1, PSKH1, ELP1, RPA3, HOXC13, RPS6KC1, RAD51B, LPP, HIPK1, DGKI, CALM2, IL2RG, MSH4, PKN3, PRKACG, ARID1A, EIF2AK2, MAST3, ASXL1, MTCP1, EPHA6, UCKL1, MAP3K10, MET, AKT2, AKAP9, DAPK3, RAD9A, PRKD1, FAAP24, ROCK2, MBD4, ZAP70, PRKCG, TESK2, MUSK, COX6C, CDKN1A, TFRC, MNX1, STK32A, PRKG1, TAL1, ASPSCR1, LIFR, OMD, STK32B, CDK9, STK25, PIK3CB, PANK1, DDX10, BTK, PIM1, HOOK3, PXK, ABI1, GNAS, GRK7, IP6K1, MAPK8, XAB2, FOXO3, DNM2, EP300, FOXP1, FLI1, DCLK3, RPA1, NKX2-1, ITK, TLK1, MSH3, RAD51D, POLL, CPNE3, USP6, PKIB, PDGFRA, SSX2, MELK, MAP4K4, RAP1GDS1, NCOA4, UHMK1, LIG1, GUCY2D, HSPB8, FBXW7, PIK3R3, PIK3CA, UBE2A, PKDCC, ILK, HNF1A, OGG1, ZBTB16, KCNH2, EZH2, PPARG, MKNK2, MAP3K14, TNFRSF14, DGKH, IKZF1, SS18L1, ALK, TSC1, SGK2, EXT2, ATP23, CLK1, PI4K2A, RAD54L, HOXA11, FRK, NRBP2, MUS81, MYO3B, PIK3CG, GALK1, DDB1, CAMKV, STK38, DGKD, NEIL1, SNRK, MDM2, MSH2, SBK1, MITF, TP53, CLP1, FH, RPS6KA5, MAP3K11, KAT6A, FNBP1, TNFAIP3, CDKN1C, TERT, CAMK2B, EEF2K, RFK, CHKB, PDCD1LG2, KAT6B, CALM3, ULK3, CD74, MLH3, MPL, RAD23A, NRK, PHKA2, CDK12, PANK3, MYCN, SLK, TREX1, DCLK1, STAT3, UCK1, TTK, TBCK, ERCC1, PRKACA, MAPK14, WWTR1, MAGI3, DYRK1B, STK16, MOS, EPHB3, TSHR, ETNK2, TPR, NME5, CDK20, ITPKB, PTCH1, HOXD13, STAT5B, KLK2, REL, NEK3, NUMA1, CDK17, BCR, KHK, TFG, PAK6, ERCC4, IGF1R, MPG, CDK16, NFE2L2, NLK, CKS1B, MLH1, PATZ1, PMS1, SRPK3, DDX6, TAOK3, POLK, HUS1, RECQL, IKBKB, ANKK1, U2AF1, AKT1, IP6K2, NBN, BUB1B, TBK1, PRKCD, PIP5K1B, PNCK, EPHA1, ENDOV, MAFB, NDRG1, POLQ, CDADC1, SBDS, NEK5, PTK2B, DGUOK, UBE2B, MAP3K12, CILK1, PIM3, GTF2H3, WAS, BUB1, CDC42BPB, MUTYH, LRRK1, LATS2, PI4K2B, FGR, TRIP11, DSTYK, EXOSC10, MSI2, ZMYM2, BRD4, PRKAB1, CHCHD7, FER, CSF1R, CDK8, ULK2, NUTM1, MDM4, DYRK3, IP6K3, KLF4, CCNH, NEK7, POLH, PRKDC, SNX29, MASTL, MAD2L2, MAGI2, YES1, TNK1, ACVR1, RALGDS, RIOK2, DTYMK, NEIL3, GOLGA5, PIKFYVE, ULK1, SCYL1, KIAA1549, CDKL4, NUCKS1, ACKR3, MAPK12, RPS6KA1, ALPK2, PCNA, SDHAF2, FGFRL1, EFNA4, STRADA, NSD2, MTOR, TNNI3K, CANT1, RSKR, PLAG1, PI4KB, CREB1, LIMK2, CKS2, MDC1, PTK7, ITPKA, RECQL5, FIP1L1, PMVK, MYO3A, TDG, PCK2, H4C9, TNKS2, NCOA1, TK2, PPP2R1A, STK3, PIK3R1, MAPK7, SDHC, POLI, TRAF7, CRLF2, CDKL5, JAK1, MNAT1, PRKAA2, TREX2, TPM3, KSR1, RYK, RAC1, LIG3, FXN, DICER1, UBE2N, POMK, NADK, FANCC, PRKCE, NOTCH1, EPHB2, PRDM16, CRTC3, EIF2AK4, RAF1, THRAP3, NHEJ1, BRDT, RAD1, BCKDK, DAXX, OXSR1, TEC, NABP2, PI4KA, EIF2AK3, FANCB, BRD2, POLB, PDXK, KTN1, SPHK2, RNF43, POLN, MAP2K4, FHIT, MOK, HMGA1, MARK2, GRK5, FAS, MYC, BCL6, EXO1, JAZF1, SLX1A, GATA3, PFKL, PML, CCND3, LMTK1, CRIM1, CHEK2, ERBB4, CREB3L1, TAF1, LRRK2, STKLD1, RPS6KA4, CCNB1IP1, FANCL, PNKP, SRP72, PRPS1, SRMS, BMP2K, TSSK6, HNRNPA2B1, SMUG1, DAPK1, CDK4, NCOA2, PRKCSH, PAK1, SMARCE1, MAML2, PKN1, CDC42BPA, HK3, TET2, CRKL, CDK19, PIP5K1C, AAK1, ROCK1, GUCY2F, TTBK1, FYN, CIT, PKIA, APEX1, CAMK2D, PHOX2B, KRAS, MAP3K8, PICALM, EPHA5, GOPC, ERCC8, PAX7, FBXO11, UBR5, RBKS, NUP62, EPHA4, EML4, CDK2, ZRSR2, PRDM1, RPS6KA6, WEE1, CDK13, PTPN11, MAP3K15, PRKCI, RAD54B, PMS2, EPHB4, MMS19, KMT2C, STK36, ALDH2, MAP2K3, CDH1, ERC1, RIOK3, BCOR, CAMK4, ABL1, DDR2, TWF1, DMPK, AK7, RNASEL, HELQ, RPA2, TCF12, MAP2K7, TCF7L2, MAP4K3, MAPKAPK5, RHOH, PCK1, AKT3, VTI1A, GNE, NTRK1, HRAS, EME2, NRBP1, MATK, COMMD3, PIP5KL1, JAK2, LMBR1, SUFU, GTF2H1, COL1A1, SOCS1, BCL10, DDIT3, HEY1, CSNK1G1, NT5C2, FANCG, CDX2, BRD3, SRSF2, DUT, DMC1, SMG1, PSIP1, ACSL3, CEP43, DCLRE1A, FANCI, GTF2H4, CDK7, STK4, NTRK2, PDPK1, ARAF, GTF2H5, CAMK2A, HIPK3, VHL, CDK5R1, STK31, PGK1, SIK2, ALPK3, FASTK, DLG1, HOXA13, PIERCE2, CNBP, IRAK3, FN3K, ALKBH2, NME3, MARK1, PARP2, MN1, NTHL1, APC, NEK2, ROR2, DUSP21, SDC4, NRAS, MARK3, SH2B3, AMHR2, EPHA2, TSSK3, AK4, PBRM1, EFNA5, AURKB, GUCY2C, PIP4K2C, MGMT, ERBB3, MYLK4, PSTK, CCDC6, UCK2, UBE2V2, FCSK, SDHB, FGFR1, GCK, ULK4, GALK2, DDX5, HIP1, XPC, PKLR, PRKD2, DGKK, MAPK11, AXIN1, CKMT2, NFKB2, SS18, H2AX, SLC45A3, MAP4K5, XRCC4, GNAQ, RB1, FGFR4, PRPS1L1, PRAG1, MAPK10, ADK, PGK2, PIK3C2G, PIK3C2A, NEK11, PRKCB, EME1, CSNK1D, GUK1, IPPK, TEX14, NPR2, SIK3, FLT3, NIN, DCK, DCLRE1B, CIB2, STYK1, PLK4, IRAK2, GRK3, CDKN2B, CLTC, CKB, TBL1XR1, MAPKAPK2, CSNK1E, SLX4, CLK4, CBLC, MAP3K9, MAP4K2, PLK2, PLK3, FANCA, PASK, CDKN2C, APTX, CRTC1, CDC7, SGK1, STK39, XRCC5, EFNA3, FUS, NIM1K, MPLKIP, PAPSS2, MARK4, BRSK1, ATRX, TRIM33, GNA11, MAP3K7, EBF1, PRKAR1B, DGKQ, MAP4K1, SRC, PAX8, ZNF384, TPD52L3, HOXC11, P2RY8, PSKH2, EXT1, DCLRE1C, SPHK1, SHPK, MEN1, PRKCQ, CDK10, MLKL, RPN1, GK, EGFR, UNG, MAPK15, NTRK3, N4BP2, PPM1D, TP53RK, EIF2AK1, POLM, CSNK1G2, CDC42BPG, PCSK7, RBM15, KDM5A, PAK2, LIMK1, RAD51C, PDGFB, PRKG2, ITPKC, NOTCH2, MAPK3, LHFPL6, EPHB1, HERPUD1, GK2, PRKAG1, PDK2, SKAP1, MAK, L1CAM, DAPK2, AURKC, NUTM2A, TMPRSS2, SPECC1, MAX, DYRK1A, IDH2, GTF2H2, REV1, EPHA3, CLK3, BAP1, TAF1L, BCL9, MAPK6, MED12, MAP2K6, CHIC2, RPS6KB2, ZNF521, FN3KRP, CDK5R2, NUAK2, AK2, FANCF, HOXA9, ADCK5, SIK1, MYLK2, BRIP1, TOP1, SRPK1, WNK1, LATS1, TENT5C, NEK8, CSNK2A1, KDM6A, PIK3C3, CDK11B, NEIL2, PIM2, CCNL1, CALM1, DNMT3A, CDK11A, ETV4, DYRK4, STK17A, ARID2, TYK2, NSD1, GSK3A, RAD51, CDK15, TGFBR3, VRK2, TSSK2, TNIK, BIRC3, MST1R, CAMKK1, PRP4K, RARA, NUDT1, GRK1, ARHGAP26, HIPK4, CSK, EZR, SETD2, TOPBP1, SMARCB1, NEK9, HSP90AA1, NONO, PDK4, MKNK1, MAP2K1, COASY, ECT2L, POU2AF1, IKBKE, FEV, POU5F1, PRCC, MVK, AK5, STK40, DLG2, RPA4, TTL, MAP2K5, HCK, FUBP1, PALB2, POLD1, MAP3K1, IL6ST, JUN, CREBBP, SETBP1, HOXD11, MERTK, CDK14, MAST1, AURKA, MSH5, ARHGEF12, SOX2, EPHA7, MINK1, LYN, DBF4, HMGA2, ABL2, INSRR, CEBPA, MAPK13, IPMK, CSNK1A1, MAPK4, RIOK1, SPO11, CNTRL, DDB2, GATA1, PRKAR2B, TFE3, TPK1, AXL, DLG3, RPS6KA2, ETV6, RIPK3, CAMK1, RECQL4, BLK, FANCM, STK35, ETV5, PRPS2, TRIM24, LTK, TLK2, TAOK1, LCK, ERCC3, IRAK4, WRN, FGFR3, PRKAR1A, RPS6KB1, IRAK1, TCF3, CTNNB1, XRCC2, PFKFB1, EFNB3, ADPGK, CHN1, AK1, PEAK1, H3-3A, FLCN, MPP2, PCM1, BCL2, ACVR2A, TGFBR2, ARNT, RUNX1, PAK3, KSR2, EPHA10, CBL, STK32C, NUAK1, AGK, TRIB1, KCNJ5, WDCP, HK2, TNKS, PRRX1, RET, PAX3, GPC3, PDK3, NME4, PRKX, FEN1, FLT4, PRF1, VRK1, BMPR2, ETV1, KIT, NME2, RPL22, ERG, RAD21, GAK, BCL3, PKMYT1, RIPK4, DCLK2, CDKL1, INSR, MYCL, APEX2, WHR1, BRAF, STK38L, ERCC5, CAMKK2, IRF4, ATRIP, CIC, CAMK1D, EPHB6, DEK, PKM, TRPM7, CDKL2, RAD52, MPP1, MPP3, NME7, POT1, FAN1, PRKAG3, NEK6, FOXO1, CDK1, PKN2, CERT1, TGFBR1, SRSF3, CDKN1B, NEK10, ROR1, TFEB, GRK4, LASP1, CSNK1G3, PIK3R4, CREB3L2, BRCA1, TDP2, CDK6, CETN2, RANBP17, ETNK1, CKMT1B, HUNK, CYLD, PRKD3, TAF15, FGFR2, MAP3K4, NME1, EWSR1, ERCC2, TSC2, SMARCA4, PER1, ACVR2B, GSK3B, RRM2B, THNSL1, CDK3, KIF5B, DGKA, EPS15, CDC73, NPM1, HASPIN, TAB1, SUZ12, PANK2, MAP3K2, CDKN2A, PRKAR2A, TNK2, MYB, RPS6KL1, PHKB, PTK2, MAP3K3, PHKG2, CMPK1, ERN2, PDGFRL, PRKAA1, FASN, BMX, SMAD4, ACVR1B, FLT1, KDR, STK11, LMTK2, CHEK1, TRIM27, MAP3K20, SMO, NEK1, TRPM6, PRKAB2, TWF2, TSSK4, PAFAH1B2, MYLK, CCNE1, STK10, STRADB, MRE11, MAPKAPK3, PAK5, FANCE, WNK3, ALDH18A1, ACVR1C, CLK2, POLE, PANK4, WNK4, GMPS, CSNK2A2, NF1, MAPK1, TRIB2, PLK1, RBBP8, CAMK2G, IKBKG, ALPK1, KMT2D, MECOM, SETMAR, TSSK1B, BLM, MAST2, PARP1, RIPK2, PINK1, RABEP1, ADCK1, PDK1, TDP1, YWHAE, XRCC3, SF3B1, ZNF331, LIG4, ACVRL1, XYLB, TJP2, PRKACB, CSNK2B, FES, CHKA, TRIB3, PDIK1L, ERBB2, ACSL6, STK17B, WNK2, PTEN, NAGK, PRKAG2, MSH6, CAMK2N1, ITPK1, TESK1, PACSIN1, CKM, SPEG, PFKM, ADCK2, BRCA2, NME6, FOXL2, MAP3K13, TEK, RAD18, GAS7, REV3L, CSNK1A1L, FANCD2, STK26, PIK3R5, CHUK, XRCC6, XPA, CBLB, SLC34A2, MYLK3, MAP3K6, PFKFB2, HIPK2, MAP3K5, RPS6KA3, TCEA1, BRSK2, PRKCA, CERK, PRKCZ, GRK2, DLG4, SRPK2, SRGAP3, SDHD, TSKS, PIK3C2B, POLG, IGF2R, CAMTA1, PIP5K1A, DGKG, MAP3K19, GEN1, WT1, CARD11, PIP4K2B, LRIG3, MAPK9, BMPR1A, HK1, XRCC1, RELA, CHAF1A, NSD3, PFKFB4, PBK, CASK, PAK4, PRKCH, KDM5C, SSX4, LMTK3, TRIO, ROS1, NF2, MAF, JAK3, BMPR1B, TAOK2, PDGFRB, SSX1, TTBK2, PIK3CD, ERCC6, SCYL3, TP53BP1, STK24, ERN1, CDK18, GRK6, MAST4, PHF6, PHKA1, ATM, PIP4K2A, ELK4, ATR, CDH11, EIF4A2, CDK5, KCNH8, PIK3R2, VRK3
